Paper: PMC10325985
Gene lists read by software from the paper's tables and supplementary files (Rummagene). Names were converted to human gene symbols, whatever the organism studied; row order is not kept.

Column: 41419_2023_5919_MOESM8_ESM.docx-6-Gene_name
Caption: clinicopathological features, such as sex, vascular invasion, tumour number and tumour differentiation (Supplementary Table S**4**)  Supplementary Tables
Genes (10): KRT23, HPX, C6orf47, NDRG3, PSMB5, PHLDA2, CCDC86, ZNF544, KCTD17, SMOX

Column: 41419_2023_5919_MOESM8_ESM.docx-6-Gene_name_1
Caption: clinicopathological features, such as sex, vascular invasion, tumour number and tumour differentiation (Supplementary Table S**4**)  Supplementary Tables
Genes (11): S100A11, ENAH, ADM2, MTHFD1L, RPN1, PSMD14, SSR3, HJURP, CDCA3, ENTREP3, TNFRSF21

Column: 41419_2023_5919_MOESM8_ESM.docx-6-Gene_name_2
Caption: clinicopathological features, such as sex, vascular invasion, tumour number and tumour differentiation (Supplementary Table S**4**)  Supplementary Tables
Genes (10): MCM6, CANT1, MAD2L1, GRK6, B3GNT3, SLC25A6, TUBA1C, ANXA2, YWHAZ, BGN
